Paper: PMC9314343
Source: Rummagene, which extracts columns of genes from supplementary tables. Genes are given as human symbols even where the study used another organism, and not in the table's order.

Column: 41467_2022_31892_MOESM8_ESM.xlsx-FigS1a-GeneSymbol
Genes (182): A2M ACE ADAM19 ADAMDEC1 AFAP1L1 AKAP12 ALOX15 ANOS1 APOC1 APOE APOL4 AQP3 AREG ASPHD1 ATP6V0D2 BATF3 BHLHE41 C1QB C1QC CAMP CCL13 CCL17 CCL18 CCL22 CCL23 CCL24 CCL26 CCND1 CD1B CD1C CD1E CD200R1 CD209 CD276 CD300E CDH2 CFI CFP CH25H CHI3L1 CHIT1 CLC CLDN1 CLEC19A CLEC4G COL22A1 COL6A1 CP CPE CRABP2 CTTNBP2 CX3CR1 CXADR CXCL8 CYP19A1 CYP24A1 DCSTAMP DNASE1L3 DNASE2B DUOX1 DUOXA1 EHF EPB41L1 EPX EREG F13A1 FABP3 FABP4 FAIM2 FCAR FCER2 FCN1 FGD5 FLRT2 FN1 FOSB FOXQ1 G0S2 GAL GALNT12 GALNT18 GAS6 GASK1A GDF15 GFRA2 GGT5 GIPC3 GJB2 GPC4 GPNMB GREM1 HBB HCAR2 HRH1 HS3ST2 HSD11B1 HSD17B14 HTRA1 HTRA4 IGF1 IL17RB IRF4 ITGA3 JCAD JCHAIN KCNAB1 KCNJ15 KCNJ5 KLF2 KLF4 KRT79 LAMP3 LPL LTF MAOA MET MME MMP12 MMP7 MMP9 MRC1 MREG NCS1 NES NPR1 NR4A1 NRG1 P2RY14 P2RY6 P3H2 PADI4 PDLIM4 PDPN PHLDA3 PID1 PLPP3 PROK2 PTGS2 RAB42 RAI14 RAMP1 RIPOR2 RNASE1 RUFY4 S100A12 S100A8 SARDH SCG5 SCIN SELENOP SELL SERPINB2 SEZ6L2 SLAMF9 SLC25A48 SLC28A3 SLC7A8 SLCO2B1 SNAI1 SOCS2 SPARC SPOCD1 SPP1 STAC STEAP4 SUCNR1 SULT1C2 TAL1 THBS1 TIMP3 TIPE3 TM4SF19 TMEM236 TMEM266 TMEM37 TPPP3 TREM2 TRIB2 VCAN VIPR1 VSTM1 WNT5B

Column: 41467_2022_31892_MOESM8_ESM.xlsx-Fig7e-CTCF_in_promoter
Genes (428): AAAS AARS2 ABLIM3 ADCK5 ADORA2A ADPRS AGFG1 ALG13 ALG5 ALKBH2 ALOX12B ANKAR ANKRD2 ANKRD31 ANKRD46 ANKRD52 ANKRD6 ANKS6 ANP32B AP4E1 API5 APP ARHGAP39 ARL2 ARL8B ARPC3 ATG16L1 ATMIN ATP5ME ATP5MJ B3GLCT B4GALNT1 BECN1 BIRC2 BNIP1 BOLA3 BPTF BRD7 BRWD3 BYSL C15orf40 C1QBP C1QL4 C1R C1RL C1orf115 C1orf52 CAB39 CALB2 CALCB CARM1 CATSPERD CBL CCDC177 CD72 CDC73 CDHR3 CEBPA CELF5 CEP135 CFAP276 CFAP54 CFAP74 CHD1L CIAO3 CIB2 CILK1 CIZ1 CLDN1 CLTB CLUL1 COG8 COIL COL27A1 COL9A2 COMTD1 CPNE4 CPSF1 CRBN CRLF3 CSGALNACT1 CSK CSNK2A2 CSPP1 CUL5 CYB561D1 DCAF5 DDX46 DDX47 DENND6B DET1 DHRS13 DHX30 DIP2B DNAAF3 DNAJC11 DNLZ DNPH1 DOP1A DPH7 DPP8 DTD1 DTWD2 DUSP11 DVL1 EARS2 EEIG2 EHD2 EHD3 EID2B EIF2D EIF3G EIF5B EML3 ENDOG EP400 ERLIN2 ERMP1 ESAM ETFDH EXD1 EXOC3L1 EXOG EXOSC6 EXT2 FAF2 FAM124A FAM131C FAM133B FAM171A2 FAM241B FAM3C FAM50B FBXO4 FDXACB1 FHIP2A FIBP FITM2 FLT3LG FNDC1 FNTB FRG1 FUCA1 FXN FXYD7 GATAD1 GDF15 GDPD1 GEMIN4 GFM1 GGACT GLIPR1L2 GLTP GOSR1 GOT2 GPR160 GRAMD1C GRPR GSTP1 GYS1 HDDC3 HECTD1 HECTD2 HERC6 HIC1 HINT3 HM13 HNRNPDL HOXA6 HROB HS1BP3 HSD11B1L HSD3B7 IBA57 IFT38 IL12A INO80D INTS15 IRAK2 IRF9 ITGA4 ITGA9 ITLN2 KANSL1 KCNT1 KCTD18 KCTD6 KDELR1 KIRREL3 KRTCAP2 LIN7B LINGO2 LPGAT1 LRRC37B LRRC59 LRRC71 LRRD1 LSM11 LYRM9 MAPK1IP1L MAPK8IP3 MAPT MATCAP2 MED4 MELTF METTL5 MIEN1 MISO1 MND1 MOB3B MREG MRPS2 MRPS33 MTERF1 MTMR9 MTRES1 MUS81 MYRF MZT2B N4BP2 NAA20 NABP2 NAE1 NBN NCBP3 NCKAP1 NCKIPSD NDUFAB1 NDUFAF3 NDUFAF4 NDUFB7 NECAP2 NHLRC1 NIPSNAP2 NKIRAS2 NLE1 NLRX1 NMBR NOB1 NOC3L NOL7 NOL9 NOM1 NOP10 NOXA1 NSUN4 NUDT17 NUS1 NXPH3 NYAP1 OCRL ODAD3 OR2L13 PAIP1 PAIP2 PARL PARP1 PCDHGA10 PCDHGA11 PCDHGA4 PCDHGB6 PCDHGB7 PDZD9 PHAX PIGC PINK1 PKN3 PLCB3 PLEKHG4 PLEKHJ1 PLK3 PMPCB POLR1F POLR2C POMK POU2F1 PPA2 PPIF PPM1F PPP1R1C PPP1R3E PPP2CB PPP6C PRDM4 PRKCQ PRPF18 PRRC2B PSG1 PSMB9 PSMD6 PSTK PTPRM PTPRU PXYLP1 R3HCC1 RABGGTA RAG1 RAPGEF1 RARS1 RBM45 RBPJL RCC1 REPS1 REX1BD RGS9 RHOU RILP RINT1 RNF14 RNF141 RNF144A RNF216 RNF7 RNLS ROBO3 RP9 RPGR RPL10A RPL11 RPL26L1 RPL36 RPL38 RPL5 RPP40 RPS15 RPS17 RPS4X RRP1 RRS1 RSAD1 RUFY2 RWDD3 SAAL1 SCAF8 SCAND1 SCAP SCN4B SCRN2 SGPL1 SH3GL1 SLC25A51 SLC29A3 SLC35B2 SLC36A1 SLC39A8 SLC60A1 SLC9A1 SLC9A4 SMCO4 SNAPC5 SNRPD1 SNX19 SOX15 SPATA20 SPG11 SPRYD7 SRF SRSF9 STAG1 STOML1 SUGCT SUGT1 SVIL SYCE3 TADA2B TAF1C TAMM41 TAP2 TBC1D9B TEX261 TFEB TIMCC TLR1 TLR10 TM2D3 TM7SF3 TMBIM1 TMEM106C TMEM272 TNFAIP3 TOMM20L TOMM22 TOMM6 TOR2A TOX4 TPD52L1 TRAF6 TRAM1 TRAPPC5 TRMO TRPC4AP TSFM TSHR TSLIG3C TSTD3P TTC5 TTC7B TTLL4 TYSND1 UBA1 UBE3D ULK3 USP42 UTP6 VPS13D VPS36 VPS37D VPS4A VSIR WFDC10A XTBD1 XYLB YDJC ZBBX ZBTB33 ZC3H7A ZCCHC4 ZFYVE9 ZGRF1 ZNF212 ZNF319 ZNF341 ZNF398 ZNF425 ZNF593 ZNF594 ZNF638 ZNF783

Column: 41467_2022_31892_MOESM8_ESM.xlsx-Fig7f-Gene_name
Genes (2173): AAMP AAR2 AARS1 AARSD1 AASDHPPT ABCB10 ABCE1 ABCF2 ABHD12 ABHD17A ABHD4 ABITRAM ACAD9 ACBD3 ACBD6 ACOX1 ACP1 ACTG1 ACTN4 ACTR1A ACTR1B ACTR2 ACTR3 ADD1 ADH5 ADI1 ADIPOR1 ADIPOR2 ADO ADRM1 ADSS2 AFF4 AFG3L2 AGAP3 AGFG1 AGGF1 AGPAT1 AGPAT3 AHCY AHCYL1 AHSA1 AIDA AIP AK2 AK3 AKAP10 AKIRIN1 AKIRIN2 AKR1A1 AKR7A2 AKT1 AKT2 ALDH9A1 ALDOA ALKBH5 ALKBH7 AMFR ANAPC11 ANAPC13 ANAPC2 ANKFY1 ANKLE2 ANKRD10 ANKRD40 ANKRD52 ANKS1A ANP32A ANP32B ANXA11 AP1G1 AP2A1 AP2A2 AP2M1 AP2S1 AP3M1 AP3S2 APEH APH1A API5 APPL1 APRT ARAF ARCN1 ARF1 ARF3 ARF4 ARF5 ARFGAP2 ARFGAP3 ARFGEF2 ARHGAP1 ARHGAP35 ARHGDIA ARID1A ARIH2 ARL1 ARL14EP ARL2 ARL2BP ARL5A ARL6IP1 ARL6IP5 ARL8A ARL8B ARLN ARMC1 ARMCX3 ARNT ARPC1A ARPC2 ARPC3 ARPP19 ASH1L ASNSD1 ASPSCR1 ASXL1 ATE1 ATF4 ATF6 ATF6B ATG101 ATG3 ATL2 ATN1 ATOX1 ATP5F1D ATP5F1E ATP5IF1 ATP5MC1 ATP5ME ATP5MF ATP5MG ATP5MJ ATP5MK ATP5PD ATP5PF ATP5PO ATP6AP1 ATP6AP2 ATP6V0B ATP6V0C ATP6V0D1 ATP6V0E1 ATP6V1B2 ATP6V1E1 ATP6V1F ATP6V1G1 ATPAF1 ATRAID ATRN ATXN7L3B AURKAIP1 AZIN1 B4GALT3 B4GALT5 B4GALT7 B4GAT1 BAD BAG1 BAG6 BANF1 BAP1 BAZ1B BBLN BCAP31 BCAS2 BCCIP BCKDK BCL2L2 BCL7C BDH2 BET1L BFAR BLCAP BLOC1S2 BLOC1S4 BLTP1 BLTP2 BMI1 BMS1 BNIP3L BOD1 BORCS7 BPGM BPNT2 BRAT1 BRD3 BRD4 BRF2 BRI3 BRK1 BRMS1 BSDC1 BSG BTBD1 BTBD2 BTBD6 BTF3 BTF3L4 BTG1 BUB3 BUD13 BUD23 BUD31 BZW1 C11orf68 C11orf98 C12orf57 C14orf119 C19orf53 C1orf174 C22orf39 C5orf15 C6orf120 C6orf47 C6orf62 C6orf89 C9orf78 CAB39 CACTIN CACUL1 CALCOCO1 CALCOCO2 CALM1 CALM3 CALR CAMLG CAMTA1 CAND1 CAP1 CAPNS1 CAPZA1 CASC3 CBR4 CBX1 CBX3 CBY1 CCAR2 CCDC12 CCDC124 CCDC22 CCDC47 CCDC50 CCDC85B CCDC9 CCDC97 CCNI CCNK CCNL2 CCT2 CCT4 CCT6A CCZ1 CD2BP2 CD320 CD59 CD63 CD81 CD99 CDC123 CDC16 CDC23 CDC26 CDC27 CDC34 CDC37 CDC37L1 CDC42 CDC42BPB CDC42SE1 CDC50A CDC5L CDIPT CDK2AP1 CDK2AP2 CDK4 CDKN1B CDS2 CDV3 CEBPZ CEBPZOS CELF1 CENPB CERK CERS2 CFAP36 CFDP1 CFL1 CGGBP1 CHCHD1 CHCHD2 CHD2 CHID1 CHMP2A CHMP2B CHMP3 CHMP4A CHMP4B CHMP5 CHMP6 CHP1 CHTF8 CHTOP CIAO2A CIAO2B CIB1 CIC CIPC CIRBP CKAP5 CLCN3 CLN5 CLNS1A CLPP CLPTM1 CLPTM1L CLPX CLTA CMAS CMPK1 CMTR1 CNBP CNOT11 CNOT7 CNP CNPPD1 COA3 COA4 COA5 COA6 COASY COG3 COG7 COMMD6 COMMD7 COMT COPA COPB2 COPE COPG1 COPRS COPS2 COPS4 COPS5 COPS6 COPZ1 COQ10B COQ4 COQ5 COX15 COX17 COX4I1 COX5A COX5B COX6A1 COX6B1 COX7A2L COX7B COX7C COX8A COXFA4 CRADD CREB3 CREBBP CREG1 CRK CRKL CRTAP CRTC3 CRY2 CSDE1 CSGALNACT2 CSNK1A1 CSNK1D CSNK1G2 CSNK2A1 CSNK2A2 CSNK2B CSRNP2 CST3 CTBP1 CTDNEP1 CTDSP1 CTDSP2 CTNNB1 CTNNBL1 CTSB CTSD CTSZ CUEDC2 CUL1 CUL3 CUL4B CUL5 CUTA CUTC CYB5B CYB5R1 CYB5R3 CYC1 CYCS CZIB DAD1 DAG1 DAP DAP3 DAPK3 DARS1 DCAF11 DCAF12 DCAF15 DCAF5 DCTD DCTN2 DCTN3 DCTN4 DCTN6 DCTPP1 DDA1 DDB1 DDRGK1 DDX1 DDX17 DDX18 DDX19A DDX23 DDX27 DDX39A DDX3X DDX47 DDX49 DDX50 DDX51 DEAF1 DEGS1 DEK DELE1 DENND4B DENND6A DENR DERL1 DESI1 DEXI DGCR6L DHPS DHX15 DHX29 DHX30 DHX38 DHX40 DIMT1 DKC1 DLD DLGAP4 DLST DMAC1 DNAJA1 DNAJA2 DNAJA3 DNAJB11 DNAJB2 DNAJB6 DNAJB9 DNAJC1 DNAJC11 DNAJC13 DNAJC3 DNAJC4 DNAJC5 DNAJC7 DNAJC8 DNAJC9 DNASE2 DNLZ DNPH1 DNTTIP1 DPM1 DPM3 DPP7 DPY30 DRAP1 DRG1 DTD1 DUS1L DUSP11 DUSP22 DUT DVL1 DVL2 DVL3 DYNC1LI1 DYNC1LI2 DYNLL1 DYNLL2 DYNLRB1 DYNLT1 DYNLT3 E2F4 E4F1 EAPP EBAG9 EBNA1BP2 ECH1 ECPAS ECSIT EDC3 EDF1 EEF1A1 EEF1B2 EEF1D EEF1G EEF2 EEFSEC EFCAB14 EGLN2 EID1 EID2 EIF1 EIF1AX EIF1B EIF2AK1 EIF2B1 EIF2B3 EIF2D EIF2S1 EIF2S2 EIF2S3 EIF3A EIF3B EIF3D EIF3E EIF3G EIF3H EIF3I EIF3J EIF3K EIF3M EIF4A1 EIF4A3 EIF4B EIF4EBP2 EIF4EBP3 EIF4G2 EIF4H EIF5A EIF5B ELAVL1 ELK1 ELL ELOA ELOB ELOF1 ELOVL1 EMC2 EMC3 EMC4 EMC6 EMC7 EMC8 EMD ENO1 ENSA ENTPD4 EPM2AIP1 EPN1 EPRS1 ERAL1 ERGIC1 ERGIC3 ERH ERI3 ERLEC1 ERP29 ERP44 ERVK3-1 ESD ESYT1 ESYT2 ETF1 ETFB EXOC2 EXOSC10 EXOSC4 EXOSC8 FAF2 FAM162A FAM168A FAM168B FAM174A FAM177A1 FAM20B FAM220A FAM234A FAM32A FAM50A FAM53C FAM89B FAM8A1 FARSA FAU FBH1 FBL FBRS FBXL3 FBXL5 FBXO21 FBXO28 FBXO42 FBXW2 FBXW4 FBXW5 FCF1 FDX1 FEM1B FHIP2A FIBP FIS1 FIZ1 FKBP1A FKBP8 FLCN FLOT2 FN3KRP FNBP4 FOXJ2 FRG1 FTSJ3 FUBP1 FUBP3 FURIN FXR2 FZR1 G3BP1 G3BP2 G6PC3 GAA GABARAP GABARAPL2 GADD45GIP1 GALNT1 GALNT11 GAPDH GATAD1 GATAD2B GATD1 GATD3 GBA2 GBF1 GCN1 GDE1 GDI1 GDI2 GET3 GET4 GFUS GGA2 GHITM GID8 GIGYF1 GINM1 GLE1 GLG1 GLO1 GLRX2 GLRX3 GLRX5 GNAI2 GNB1 GNB2 GNG10 GNL2 GNPAT GNPTG GOLGA2 GOLGA3 GOLGA4 GOLGA5 GOLGB1 GOLPH3 GORASP2 GOSR2 GPAA1 GPAT4 GPATCH4 GPBP1 GPI GPKOW GPN2 GPN3 GPX1 GPX4 GRB2 GRHPR GRINA GRK2 GRN GRPEL1 GSK3A GSPT1 GSS GSTK1 GSTO1 GTF2B GTF2E2 GTF2F1 GTF2F2 GTF3A GTF3C3 GTF3C6 GTPBP1 GUK1 H1-10 H2AJ H2AZ2 H3-3A H3-3B HABP4 HADHA HAGH HAPSTR1 HAT1 HAX1 HCFC1 HDDC2 HDLBP HECTD1 HERPUD1 HERPUD2 HEXIM1 HGS HIGD1A HIGD2A HINT1 HINT2 HINT3 HIPK1 HLA-A HLA-B HLA-C HLA-E HMCES HMGB1 HMGB2 HMGN2 HMGN3 HMGN4 HMGXB3 HNRNPA0 HNRNPA1 HNRNPA2B1 HNRNPA3 HNRNPAB HNRNPC HNRNPD HNRNPDL HNRNPH2 HNRNPH3 HNRNPM HNRNPU HNRNPUL1 HNRNPUL2 HP1BP3 HPF1 HSBP1 HSD17B12 HSF1 HSP90AB1 HSP90B1 HSPA14 HSPA4 HSPA9 HSPD1 HSPE1 HTATSF1 HTT HUWE1 ICMT IDH3B IDH3G IDS IER3IP1 IFNGR1 IFRD1 IGBP1 IGSF8 IK IKZF5 ILF2 ILF3 ILKAP ILRUN IMP3 INO80 INO80B INPP5K INTS10 INTS12 INTS15 IP6K2 IPO13 IPO5 IPO7 IPO8 IPO9 IQCB1 IQSEC1 IRF2 IRF2BP1 IRF2BP2 IRF2BPL ISCA1 ISCA2 ISCU ISOC2 ITCH ITM2B ITPK1 IWS1 JAGN1 JAK1 JOSD1 JTB KARS1 KAT8 KBTBD2 KCMF1 KCTD10 KCTD20 KCTD5 KCTD9 KDELR1 KDELR2 KDM1A KDM2A KDM4B KEAP1 KGD4 KHDC4 KHDRBS1 KHNYN KHSRP KIAA0319L KIAA2013 KIF5B KIFBP KLHDC10 KLHL21 KPNA1 KPNA3 KPNA4 KPNA6 KPNB1 KRAS KRCC1 KRTCAP2 KTN1 KXD1 LAMP1 LAMP2 LAMTOR1 LAMTOR2 LAMTOR4 LAMTOR5 LAPTM4A LARP1 LARP4B LARS1 LASP1 LCMT1 LDB1 LEMD2 LENG1 LENG8 LEPROT LETM1 LMAN1 LMAN2 LMAN2L LMF2 LMNA LMO4 LONP1 LONP2 LPGAT1 LRCH4 LRPAP1 LRPPRC LRRC14 LRRC41 LRRC42 LRRC47 LRRC59 LSG1 LSM1 LSM10 LSM12 LSM14A LSM14B LSM2 LSM3 LSM4 LTAP1 LTV1 LUC7L3 LY6E LYSET LZTS2 M6PR MACF1 MACROH2A1 MAD2L1BP MAD2L2 MAEA MAF1 MAFK MAGED2 MAGEF1 MAGOH MAGT1 MAML1 MAN1A2 MAP1LC3B MAP2K1 MAP2K2 MAP3K11 MAP3K3 MAP4 MAPK1 MAPK1IP1L MAPK3 MAPK8IP3 MAPKAPK2 MAPRE1 MARCHF5 MARCHF7 MAU2 MAX MAZ MBD1 MBD2 MBD6 MCCC2 MCM3 MCMBP MCRIP1 MCRS1 MCTS1 MDH2 MEA1 MECP2 MED10 MED11 MED13 MED19 MED21 MED25 MED28 MED29 MED4 MED9 MEPCE METTL26 METTL9 MFAP1 MFN2 MGRN1 MGST3 MICOS13 MIEF1 MIEN1 MIF MIIP MKRN1 MKRN2 MLEC MLF2 MMADHC MMP24OS MMUT MNAT1 MOAP1 MOB1A MOB3A MORC2 MORF4L1 MORF4L2 MPC2 MPHOSPH10 MPHOSPH8 MPRIP MPZL1 MRFAP1 MRFAP1L1 MRGBP MRM3 MRPL12 MRPL14 MRPL15 MRPL16 MRPL17 MRPL18 MRPL20 MRPL21 MRPL22 MRPL23 MRPL24 MRPL28 MRPL3 MRPL32 MRPL33 MRPL34 MRPL36 MRPL37 MRPL38 MRPL39 MRPL41 MRPL43 MRPL44 MRPL46 MRPL47 MRPL49 MRPL51 MRPL53 MRPL54 MRPL57 MRPL58 MRPL9 MRPS10 MRPS14 MRPS16 MRPS17 MRPS18A MRPS18C MRPS2 MRPS24 MRPS25 MRPS26 MRPS28 MRPS30 MRPS34 MRPS5 MRPS6 MRPS7 MRPS9 MRTO4 MSL1 MSL2 MSN MTCH1 MTCH2 MTDH MTFR1L MTOR MTPN MTREX MTX2 MUL1 MUS81 MYCBP2 MYDGF MYG1 MYH9 MYL12A MYL12B MYL6 MZT2B N4BP1 NACA NACC1 NAP1L1 NAP1L4 NAPA NAPG NARS1 NAT10 NAXE NCBP1 NCBP2 NCBP2AS2 NCLN NCOA5 NDST1 NDUFA1 NDUFA11 NDUFA12 NDUFA2 NDUFA5 NDUFA8 NDUFAB1 NDUFAF2 NDUFAF3 NDUFAF8 NDUFB1 NDUFB10 NDUFB11 NDUFB2 NDUFB3 NDUFB4 NDUFB6 NDUFB7 NDUFB8 NDUFB9 NDUFC2 NDUFS3 NDUFS6 NDUFS8 NDUFV3 NEDD8 NELFB NENF NEU1 NFATC2IP NFIC NFX1 NFYB NFYC NGDN NGRN NHP2 NIFK NINJ1 NMD3 NME2 NMT1 NOAZFP NOB1 NOC2L NOL7 NOMO1 NONO NOP10 NOP14 NOP53 NOP58 NOP9 NOSIP NPC2 NPEPL1 NPEPPS NPIPA1 NPIPB3 NPLOC4 NPM1 NPTN NR1H2 NR2F6 NRBP1 NSA2 NSMCE1 NSMCE4A NSRP1 NT5C2 NTMT1 NUBP1 NUCKS1 NUCLEOLIN NUDC NUDT15 NUDT16L1 NUDT21 NUDT9 NUFIP2 NUMA1 NUMB NUP133 NUP153 NUP58 NUS1 NUTF2 NXF1 OAZ2 ODR4 OGA OGDH OGFR OGT OPTN OS9 OSBP OSER1 OST4 OSTC OTUB1 OTUD4 OTUD5 OVCA2 OXSR1 P4HB PA2G4 PABIR1 PABPC1 PABPC4 PABPN1 PACS1 PACSIN2 PAF1 PAFAH1B1 PAFAH1B2 PAIP1 PAIP2 PAM16 PANK3 PAPOLA PARK7 PARN PARP1 PATL1 PBDC1 PBRM1 PBX2 PCBD1 PCBP1 PCBP2 PCGF3 PCGF5 PCID2 PCIF1 PCM1 PCMT1 PCMTD2 PCSK7 PCYOX1 PCYT1A PDAP1 PDCD5 PDCD6 PDCD7 PDE6D PDHA1 PDIA3 PDIA6 PDPK1 PDS5A PDZD11 PEA15 PEBP1 PEF1 PELP1 PET117 PEX16 PFDN1 PFDN2 PFDN5 PFKL PFN1 PGAM1 PGAM5 PGLS PGRMC1 PGRMC2 PHAF1 PHB1 PHF1 PHF10 PHF12 PHF13 PHF5A PHRF1 PI4K2A PIAS4 PICALM PIGH PIN1 PIN4 PIP4P1 PIP5K1C PITHD1 PLA2G15 PLAA PLCG1 PLD3 PLOD1 PLOD3 PLPBP PMF1 PMM1 PMPCA PMPCB PMVK PNISR PNKD PNN PNO1 PNRC2 POFUT1 POLD2 POLE3 POLR1D POLR1E POLR2C POLR2F POLR2I POLR2J POLR2K POLR2L POLR3C POLR3GL POMGNT1 POP7 PPA1 PPDPF PPIA PPIB PPID PPIH PPIL4 PPP1CA PPP1CC PPP1R10 PPP1R11 PPP1R12C PPP1R14B PPP1R15B PPP1R37 PPP1R7 PPP1R8 PPP2CA PPP2CB PPP2R1A PPP2R5A PPP2R5B PPP2R5C PPP2R5E PPP5C PPP6C PPP6R1 PPP6R2 PPT1 PPTC7 PRADC1 PRCC PRCP PRDM4 PRDX1 PRDX2 PRDX5 PRDX6 PREB PRELID3B PREP PRKAA1 PRKACA PRKAR1A PRKAR2A PRKCSH PRKRA PRMT1 PRPF18 PRPF19 PRPF3 PRPF38A PRPF38B PRPF40A PRPF6 PRPF8 PRPS1 PRPSAP1 PSAP PSMA2 PSMA3 PSMA5 PSMA6 PSMA7 PSMB1 PSMB2 PSMB4 PSMB5 PSMB6 PSMB7 PSMC1 PSMC3 PSMC5 PSMD1 PSMD10 PSMD11 PSMD12 PSMD14 PSMD2 PSMD3 PSMD4 PSMD5 PSMD6 PSMD7 PSMD8 PSME1 PSME2 PSME3 PSME3IP1 PSMG2 PSMG3 PTDSS2 PTEN PTGES2 PTGES3 PTMA PTP4A2 PTPN1 PTPN11 PTPN12 PTRH2 PTTG1IP PUF60 PUM2 PURB PWP1 PWP2 PYCR2 PYURF QRICH1 QSOX1 R3HCC1 R3HDM4 RAB11A RAB11B RAB12 RAB13 RAB14 RAB1A RAB1B RAB2A RAB2B RAB35 RAB3GAP1 RAB4A RAB5A RAB6A RAB7A RAB9A RABAC1 RABGAP1 RABGGTB RABL6 RAC1 RACK1 RAD21 RAD23A RAD23B RAF1 RALA RALBP1 RALY RAMAC RANBP1 RANBP10 RANBP2 RANBP9 RANGAP1 RAP1A RAPGEF2 RARS2 RASSF1 RBCK1 RBM14 RBM17 RBM25 RBM4 RBM42 RBM5 RBM8A RBMX RBMX2 RBPJ RBSN RBX1 RC3H2 RCC2 RCN1 RDH14 REEP5 RELA RER1 RERE RETREG3 REXO1 REXO4 RGP1 RHBDD2 RHEB RHOA RHOC RHOT2 RIC8A RING1 RMDN1 RMND5A RNASEK RNF10 RNF11 RNF113A RNF114 RNF126 RNF13 RNF139 RNF149 RNF167 RNF168 RNF181 RNF187 RNF19A RNF20 RNF216 RNF44 RNF6 RNF7 RNPS1 ROCK2 ROMO1 RP9 RPA1 RPA2 RPF1 RPIA RPL10 RPL10A RPL11 RPL13 RPL13A RPL14 RPL15 RPL17 RPL18 RPL18A RPL19 RPL21 RPL22 RPL23 RPL23A RPL24 RPL26 RPL27 RPL27A RPL28 RPL29 RPL30 RPL31 RPL32 RPL34 RPL35 RPL35A RPL36 RPL36A RPL36AL RPL37 RPL37A RPL38 RPL39 RPL4 RPL41 RPL5 RPL7 RPL7A RPL7L1 RPL8 RPL9 RPLP0 RPLP1 RPLP2 RPN1 RPN2 RPRD2 RPS10 RPS11 RPS12 RPS13 RPS14 RPS15 RPS15A RPS16 RPS18 RPS19 RPS19BP1 RPS2 RPS20 RPS21 RPS23 RPS24 RPS25 RPS27 RPS27A RPS28 RPS29 RPS3 RPS3A RPS4X RPS5 RPS6 RPS7 RPS8 RPS9 RPSA RRAGA RRAGC RRN3 RRP36 RRP7A RRP9 RSAD1 RSL24D1 RSRC2 RTCB RTF1 RTF2 RTL8A RTL8C RTRAF RUVBL1 RXRB S100A6 SAFB SAFB2 SAMD1 SAMD4B SAMM50 SAP18 SAR1A SARAF SARNP SART1 SART3 SAV1 SBDS SBF1 SCAF1 SCAMP3 SCAND1 SCYL1 SCYL2 SDCBP SDF4 SDHAF1 SDHAF2 SDHB SDHD SEC11A SEC13 SEC22C SEC24B SEC31A SEC61B SEC62 SECISBP2L SEL1L SELENOF SELENOH SELENOK SELENOS SELENOT SELENOW SEM1 SENP2 SENP5 SEPHS1 SERBP1 SERF2 SERINC1 SERINC3 SERP1 SET SETD1A SETD1B SETD3 SETD5 SF1 SF3A2 SF3A3 SF3B1 SF3B2 SF3B4 SF3B5 SF3B6 SFPQ SFSWAP SFT2D1 SGF29 SGSM3 SGTA SH2B1 SH3BGRL SH3GL1 SH3GLB1 SHARPIN SHISA5 SIAH2 SIRT2 SKIC3 SKP1 SLC25A11 SLC25A28 SLC25A3 SLC25A38 SLC25A5 SLC25A6 SLC30A5 SLC30A9 SLC35A1 SLC35A4 SLC35E1 SLC38A10 SLC38A2 SLC39A1 SLC39A13 SLC39A6 SLC39A7 SLC41A3 SLC4A1AP SLC66A2 SLC71A1 SLC71A2 SLIRP SLTM SLU7 SMAD2 SMAP1 SMARCA5 SMARCB1 SMARCC1 SMARCD2 SMC1A SMC3 SMDT1 SMIM11 SMIM12 SMIM19 SMIM26 SMPD1 SMU1 SMURF1 SMYD5 SNAP29 SNAPIN SND1 SNF8 SNRNP35 SNRNP70 SNRPA SNRPB SNRPC SNRPD2 SNRPD3 SNRPE SNRPF SNRPG SNX1 SNX12 SNX17 SNX19 SNX27 SNX3 SNX9 SOD1 SON SOS2 SP1 SP2 SPAG7 SPAG9 SPCS2 SPCS3 SPEN SPG11 SPG7 SPOUT1 SPPL3 SPRYD3 SPTSSA SREBF2 SRM SRP14 SRP19 SRP9 SRPRA SRPRB SRRM1 SRRM2 SRSF1 SRSF10 SRSF11 SRSF2 SRSF3 SRSF4 SRSF6 SRSF9 SS18 SS18L2 SSB SSBP1 SSNA1 SSR2 SSR3 SSR4 SSRP1 SSU72 ST13 STAT3 STAT5B STAU1 STIM1 STIP1 STK11 STK24 STK38 STOML2 STRAP STRN3 STRN4 STT3B STUB1 STX12 STX4 STX5 STX8 STXBP3 SUB1 SUGT1 SUMO1 SUMO2 SUMO3 SUPT4H1 SUPT6H SURF1 SURF2 SURF4 SUSD6 SVBP SYAP1 SYF2 SYNCRIP SYPL1 SYS1 TAB1 TADA2B TADA3 TAF10 TAF11 TAF7 TAF9 TAF9B TALDO1 TAOK1 TAOK2 TAPBP TAPT1 TARDBP TATDN2 TAX1BP1 TAX1BP3 TBC1D10B TBC1D20 TBC1D22B TBCA TBCB TBCD TBK1 TBL1XR1 TCAF1 TCEAL4 TCF25 TCP1 TCTA TCTN3 TECPR1 TELO2 TENT4A TERF2IP TEX261 TFDP1 TFE3 TFG THAP11 THAP12 THAP4 THOC7 THRAP3 TIMM10 TIMM10B TIMM13 TIMM17A TIMM17B TIMM22 TINF2 TLE5 TM2D3 TM9SF3 TMA7 TMBIM4 TMBIM6 TMCO1 TMED1 TMED10 TMED2 TMED4 TMED7 TMED9 TMEM101 TMEM115 TMEM127 TMEM131 TMEM147 TMEM14B TMEM14C TMEM165 TMEM167A TMEM167B TMEM183A TMEM184B TMEM184C TMEM203 TMEM205 TMEM208 TMEM219 TMEM230 TMEM245 TMEM248 TMEM256 TMEM258 TMEM259 TMEM41A TMEM42 TMEM43 TMEM50A TMEM59 TMEM60 TMEM87A TMEM9 TMSB10 TMSB4X TMX2 TMX3 TMX4 TNFAIP1 TNKS TNKS2 TOB2 TOLLIP TOM1L2 TOMM20 TOMM22 TOMM5 TOMM6 TOMM7 TOMM70 TOP1 TOR1A TOR1AIP1 TOR1B TOR3A TPI1 TPM3 TPM4 TPP1 TPP2 TPR TPRG1L TPT1 TRA2A TRAF7 TRAK2 TRAM1 TRAPPC1 TRAPPC3 TRIAP1 TRIM28 TRIM8 TRIP12 TRIP4 TRIR TRMT112 TRPC4AP TSC22D4 TSLIG3A TSN TSNAX TSPAN3 TSPYL1 TSR1 TSR2 TSR3 TTC1 TUBB TUBG1 TUSC2 TUT1 TWF2 TXN2 TXNDC12 TXNDC9 TXNL1 U2AF1 U2AF2 UBA1 UBA2 UBA52 UBAC1 UBAP2L UBB UBC UBE2A UBE2B UBE2D2 UBE2D3 UBE2F UBE2G1 UBE2G2 UBE2H UBE2I UBE2J1 UBE2K UBE2L3 UBE2M UBE2O UBE2Q1 UBE2R2 UBE2V1 UBE2Z UBE3C UBFD1 UBL3 UBL4A UBL5 UBL7 UBP1 UBQLN1 UBQLN4 UBR4 UBXN1 UBXN6 UFC1 UFL1 UFM1 UGP2 ULK1 UNC50 UQCC2 UQCR10 UQCR11 UQCRB UQCRH UQCRQ URM1 UROD USB1 USE1 USF2 USP11 USP12 USP14 USP22 USP34 USP39 USP4 USP48 USP7 USP9X USPL1 UTP18 UTP3 VAMP2 VAMP3 VAMP5 VAPA VARS1 VAT1 VBP1 VCP VDAC1 VDAC3 VEGFB VEZF1 VKORC1 VMA21 VPS16 VPS25 VPS26A VPS26B VPS26C VPS28 VPS29 VPS36 VPS37B VPS37C VPS39 VPS51 VPS52 VPS54 VTI1B WAC WASHC3 WASL WBP11 WBP2 WBP4 WDFY1 WDR13 WDR45B WDR46 WDR55 WDR59 WDR6 WDR75 WDR82 WDR83OS WHAMM WIPI2 WNK1 WRNIP1 WSB1 WSB2 WTAP XPC XPOT XRCC5 XTBD1 YARS1 YBX1 YIF1A YIPF3 YIPF6 YJU2 YKT6 YME1L1 YPEL5 YTHDC1 YTHDF1 YWHAB YWHAE YWHAG YWHAQ YWHAZ YY1 ZBED5 ZBTB17 ZBTB18 ZBTB38 ZBTB7A ZC3H11A ZC3H15 ZC3H18 ZC3H3 ZCCHC17 ZCRB1 ZDHHC6 ZDHHC7 ZER1 ZFAND3 ZFP36L1 ZFP91 ZFPL1 ZFYVE21 ZKSCAN1 ZMAT2 ZMIZ1 ZMPSTE24 ZMYND19 ZNF146 ZNF22 ZNF251 ZNF276 ZNF32 ZNF395 ZNF593 ZNF622 ZNF672 ZNF706 ZNF768 ZNF777 ZNF865 ZNHIT1 ZNRD2 ZRANB1 ZRANB2 ZRSR2 ZYG11B ZYX

Column: 41467_2022_31892_MOESM8_ESM.xlsx-FigS7d-CTCF_in_promoter
Genes (465): AAAS AARS2 ABLIM3 ACCS ADORA2A ADPRS AGFG1 AGR2 AHRR AJM1 ALG5 ALKBH2 ALOX12B ANKAR ANKRD2 ANKRD31 ANKRD46 ANKRD52 ANKRD6 ANKS6 ANP32B AP4E1 APBA3 API5 APP ARHGAP39 ARL2 ARL8B ARPC3 ASF1A ATMIN ATP5ME ATP5MJ AXIN1 B3GLCT B4GALNT1 BACC1 BACH1 BECN1 BIRC2 BNIP1 BOLA3 BPTF BRD7 BRWD3 BYSL C15orf40 C1QBP C1QL4 C1R C1RL C1orf115 C1orf52 CAB39 CALB2 CALCB CAMTA2 CARM1 CATSPERD CBL CCDC177 CCPG1 CD274 CD72 CD80 CDC73 CDCA8 CDHR3 CELF5 CEP120 CEP135 CES3 CFAP251 CFAP276 CFAP54 CFAP58 CFAP74 CHD1L CIAO3 CIB2 CILK1 CIZ1 CLDN1 CLTB CLUL1 COIL COL27A1 COL9A2 CPNE4 CPSF1 CRACR2A CRBN CRLF3 CSK CSNK2A2 CSPP1 CUL5 CYB561D1 DAPK2 DCAF5 DDX46 DDX47 DEF6 DENND6B DET1 DGAT1 DHX30 DIP2B DNAAF3 DNAJC11 DNLZ DNPH1 DOP1A DPH7 DPP8 DRC2 DTD1 DTWD2 DUSP11 DVL1 EEF2K EEIG2 EHD2 EID2B EIF2B4 EIF2D EIF3G EIF5B ENDOG ENOSF1 EP400 ERMP1 ERP29 ESAM EXD1 EXOC3L1 EXOG EXOSC6 EXT2 FAF2 FAM124A FAM131C FAM133B FAM162A FAM171A2 FAM221A FAM241B FAM3C FAM50B FBXO6 FDXACB1 FHIP2A FITM2 FLT3LG FNDC1 FRA10AC1 FRG1 FRMD6 FXN FXYD7 GDF15 GDPD1 GDPD5 GEMIN4 GFM1 GGACT GLIPR1L2 GLTP GOSR1 GOT2 GPR160 GRAMD1C GRPR GYS1 HCN3 HDDC3 HECTD1 HECTD2 HERC6 HIC1 HINT3 HM13 HNRNPDL HOMER3 HOXA6 HOXC10 HROB HS1BP3 HSD11B1L HSD3B7 HTR7 IBA57 IFT38 INTS15 IRAK2 IRF9 ITGA10 ITGA4 ITGA9 JADE1 KANSL1 KCNK7 KCNT1 KCTD18 KCTD6 KDELR1 KIRREL3 KRTCAP2 LIN7B LPGAT1 LRRC37A3 LRRC37B LRRC59 LRRC71 LRRD1 LSM11 LYRM9 MAPK1IP1L MAPK8IP3 MAPT MATCAP2 MED4 MELTF METTL5 MIEN1 MISO1 MND1 MOB3B MREG MRPS2 MRPS33 MTERF1 MTMR9 MTRES1 MTUS2 MUS81 MYRF MYT1 MZT2B N4BP2 NABP2 NAE1 NBN NCBP2 NCBP3 NCKAP1 NCKIPSD NDUFAB1 NDUFAF3 NDUFAF4 NDUFAF6 NDUFB7 NHLRC1 NIPSNAP2 NKIRAS2 NLE1 NLRX1 NMBR NOB1 NOC3L NOL11 NOL7 NOL9 NOM1 NOP10 NOXA1 NSMCE4A NSUN4 NUDT17 NUS1 NXPH3 NYAP1 OCRL ODAD3 OR2L13 P4HA1 PAIP1 PAIP2 PARL PARP1 PCDHGA10 PCDHGA11 PCDHGA4 PCDHGB2 PCDHGB6 PCDHGB7 PCP4 PDZD9 PGAM1 PHAX PIERCE2 PIGC PIGH PIK3C2B PINK1 PKN3 PLEKHG4 PLEKHJ1 PLK3 PMPCB POLR2C POLR3A POMK PPA2 PPIF PPM1F PPP1R1C PPP1R3B PPP1R3E PPP1R9B PPP2CB PPP6C PRDM4 PRKCQ PRPF18 PRPF40B PSG1 PSMB9 PSMD6 PSTK PTP4A2 PTPA PTPRM PTPRU PXYLP1 QDPR R3HCC1 RAB12 RABGGTA RAG1 RAPGEF1 RARS1 RASGRP2 RBM45 RBPJL RCC1 REPS1 REX1BD RGS9 RILP RINT1 RNF14 RNF141 RNF144A RNF215 RNF216 RNF7 RNLS ROBO3 RP9 RPL10A RPL11 RPL26L1 RPL36 RPL38 RPL5 RPP40 RPS15 RPS17 RPS4X RRP1 RRS1 RSAD1 RSF1 RUFY2 RWDD3 SAAL1 SAXO1 SCAF8 SCAND1 SCAP SCN4B SCRN2 SGPL1 SLC25A48 SLC25A51 SLC29A3 SLC35B2 SLC36A1 SLC39A8 SLC60A1 SLC9A1 SLC9A4 SMCO4 SNAPC5 SNRPD1 SNX19 SOX15 SPATA20 SPRYD7 SRI SRXN1 STAG1 STOML1 SUGCT SUGT1 SYCE3 TAB1 TADA2B TAF1C TAMM41 TAP2 TBC1D9B TEX261 TFEB TIMCC TLR1 TLR10 TM7SF3 TMBIM1 TMEM106C TMEM272 TMEM74B TNFAIP3 TOMM20L TOMM22 TOMM6 TOX4 TPD52L1 TRAF6 TRAPPC5 TRMO TRPC4AP TSFM TSHR TSLIG3C TSTD3P TTC5 TTC7B TTLL4 TYSND1 UBA1 UBE3D UCHL3 ULK3 USP42 UTP25 VPS13D VPS36 VPS37D VPS4A VSIR WFDC10A WNT1 XTBD1 XYLB ZBBX ZBTB33 ZC3H7A ZCCHC4 ZDHHC1 ZDHHC18 ZFP64 ZGRF1 ZNF212 ZNF266 ZNF268 ZNF282 ZNF341 ZNF398 ZNF425 ZNF554 ZNF593 ZNF638 ZNF783

Column: 41467_2022_31892_MOESM8_ESM.xlsx-Fig9c-GeneID
Genes (205): A4GALT ABCA6 ACOD1 ACSL1 ACSL4 ADAMTS4 ADTRP AKR1C1 ALOX15B AMOTL2 ANKRD33B APOBEC3A APOL3 APOO ARID5A ARL4D ARL5B ASAP2 ASPHD2 ASTL ATXN7L1 AXL B3GNT7 BCAR1 BCL11A BCL2L14 BIRC3 BMAL2 BOC C4orf46 CALHM6 CASP5 CCL1 CCL19 CCL20 CCL3L3 CCL5 CCL7 CCL8 CCR5 CD38 CD40 CD69 CDC42EP2 CDC42EP4 CDKN2A CFB CHST2 CLEC4E COXFA4L3 CPNE8 CSF1 CXCL10 CXCL11 CXCL9 CYP27B1 CYP7B1 CYRIA DDIT4 DDX60 DIRAS2 DKK2 DLL4 DNAAF1 DNAJB4 DNAJC6 DYRK3 EDARADD EDN1 EHF EMP3 ENTHD1 EPOP EREG ETV7 EXT1 F3 FAM124A FAS FCAMR FRMD7 FRY FSCN1 FSTL3 GAREM1 GBP1 GBP5 GNAI1 GPR183 GPR84 GRB10 HAPLN3 HDX HEG1 HELB HERC6 HESX1 HIVEP2 HRH1 HS3ST3B1 ICAM4 IDO1 IFI27 IFIH1 IFIT1 IFIT2 IFIT3 IFITM3 IFNB1 IGF2BP3 IGFBP4 IGSF3 IGSF8 IL10 IL12B IL15 ISG20 ITGA1 ITGB8 JAK3 KCNA3 KCNK5 KHDRBS3 KIAA1671 KLF4 LGALS3BP MAML2 MB21D2 MGAM MPP7 MYLK3 NECTIN3 NEXN NFIX NIBAN1 NIPAL4 NOCT NUPR1 OASL OLR1 OSM OXTR P2RX7 PDGFA PDGFB PERP PHLDB1 PLAC8 PLAT PLEKHA4 PMAIP1 PPP1R14C PSTPIP2 PTGIR PTK2B PTPRF PVR RASGRP1 RASL11A RDX RHCG RHOH RIGI RIN2 RNF144A SCN1B SELE SERPINB9 SERPINE1 SERPING1 SGPP2 SIGLEC1 SLC1A2 SLC2A1 SLC37A3 SLC38A5 SLC39A8 SLC43A2 SLC7A11 SLCO5A1 SLFN5 SMARCA1 SOCS1 SORBS1 STK26 STK3 TANC1 TCHH TIAM2 TJP2 TLE1 TMEM229B TMPRSS13 TNFSF13B TNFSF18 TNFSF9 TNIK TNIP3 TRIM31 TTC39A VCAM1 WNT5A XIRP1 ZBTB10 ZC3H12C

Column: 41467_2022_31892_MOESM8_ESM.xlsx-FigS9e-hsGeneID
Genes (424): ABTB2 ACP5 ADAMTS4 ADHFE1 ADORA2A ADORA2B AEBP2 AGPAT4 AGRN AKNA ALDH1B1 ANKRD33B AOAH AREG ARHGEF3 ARID5A ARMCX6 ATF3 ATP10A ATP2B4 AXL BATF BATF2 BCKDHB BCL2A1 BCL2L11 BCL3 BCOR BIRC3 BST2 BTG2 C19orf12 C3 C8orf33 CA13 CCL1 CCL18 CCL22 CCL24 CCL3 CCL3L3 CCL4 CCL4L2 CCL7 CCL8 CCND2 CCRL2 CD14 CD274 CD38 CD40 CD44 CD69 CD83 CD86 CDC42EP2 CDC42EP4 CDK5R1 CDKN1A CDYL2 CEBPB CFB CFLAR CISH CLCF1 CLEC4E CLIC4 CMPK2 COL18A1 COX18 COXFA4L3 CP CRIM1 CSF1 CSF2 CSRNP1 CST7 CTSC CXCL10 CXCL11 CXCL16 CXCL9 CYBB CYCS DAXX DCBLD2 DDX60 DENR DHX40 DLL1 DRAM1 DST DTX3L DUSP1 DUSP16 DUSP2 DUSP4 DUSP5 DUSP8 DYRK2 EBI3 EDN1 EEIG2 EGR1 EGR2 EGR3 EHD1 ELL2 ENPP4 ERRFI1 ETS2 EXTL2 EZR FABP3 FABP4 FAM133B FAM20C FAS FCGR1A FCGR3A FCGR3B FCHSD2 FGL2 FILIP1L FLNB FMNL2 FNBP1L FNDC3A FOS FOSB FOSL2 FOXP4 FPR1 FPR2 FRMD6 FZD1 GADD45B GBP2 GBP4 GBP5 GCH1 GDF15 GEM GGCT GLIPR2 GNB4 GPD2 GRAMD1A HDC HERC6 HIVEP1 HIVEP2 HLA-E HMGN3 HOPX HSPA1A HSPA1B HTRA4 ICAM1 ICAM4 ICAM5 ICOSLG ID3 IER2 IER3 IFI35 IFI44 IFIH1 IFIT2 IFIT3 IFNB1 IFRD1 IGF2BP2 IKZF1 IL10 IL12B IL12RB1 IL13RA1 IL15 IL15RA IL18 IL18BP IL1A IL1B IL1RN IL27 IL4I1 IL6 IRAK2 IRF1 IRF7 IRS2 ISG15 ITGA4 ITGA5 ITGAL ITGAV ITGB8 ITPR1 JAG1 JAK2 JDP2 JUN JUNB KATNA1 KCTD12 KDM6B KLF7 KLHL25 KPNA3 LCAT LCN2 LCP2 LHX2 LIF LIPG LPAR1 LRRC63 MAFF MALT1 MAPKAPK2 MAPKBP1 MARCKSL1 MDM2 MED21 MEFV MLKL MMP14 MMP25 MNDA MRPL52 MS4A4A MTUS1 MX1 MXD1 MYBPC3 MYO10 N4BP1 NAMPT NFIL3 NFKB1 NFKB2 NFKBIA NFKBIB NFKBID NFKBIE NFKBIZ NLRC5 NLRP3 NMI NOD1 NOD2 NR4A1 NR4A3 NT5C3A NUDT17 NUPR1 OAF OAS3 OASL ODC1 OPTN ORAI2 OSGIN2 OSM OTUD1 P2RY2 PARP10 PARP11 PARP12 PARP14 PARP9 PCGF5 PDE4B PDK3 PELI1 PFKFB3 PGS1 PHLDA1 PHLDB1 PIK3R5 PIM1 PLAGL1 PLAUR PLEK PLEKHA4 PLK2 PLK3 PLSCR1 PMAIP1 PNP PPA1 PPFIBP1 PPM1K PPP1R15A PRDM1 PRDX5 PROCR PSMB10 PSMB8 PSME2 PSTPIP2 PTGES PTGS2 PTTG1 PVR RAB11FIP1 RAB20 RABGEF1 RALGDS RAPGEF2 RASGEF1B RCAN1 RCN1 REL RELB RGS1 RHBDF2 RHOF RIGI RIPK2 RND1 RND3 RNF19A RNF19B RNF31 RPS20 RSAD2 SAMHD1 SAMSN1 SBDS SDC4 SELE SELL SEMA4C SERPINB2 SERPINE1 SERTAD2 SETDB2 SGMS1 SH2B2 SH3BGRL2 SH3BP4 SKIL SLAMF7 SLAMF8 SLC16A10 SLC25A22 SLC25A37 SLC2A6 SLC39A14 SLC44A1 SLC4A7 SLC7A11 SLCO3A1 SLFN12 SLFN12L SLFN13 SLFN5 SNN SNTB1 SNX18 SOCS1 SOCS3 SOD2 SP110 SPSB1 SQSTM1 SRC SRGN ST3GAL1 STAT5A STIM2 STK40 STX11 SWAP70 TAGAP TANK TAP1 TAP2 TAPBP TGM2 TIPARP TLR2 TLR3 TMEM176A TMEM67 TNF TNFAIP2 TNFAIP3 TNFRSF1B TNFSF10 TNFSF15 TNFSF9 TNIP3 TOR3A TRAF1 TRIB1 TRIM13 TRIM21 TRIM36 TRIM5 TSPO TTC39C TXNRD1 UBA7 UPP1 USP12 USP18 VASP VCAM1 VCAN WHAMM XKR8 ZBP1 ZC3H12A ZC3H12C ZEB1 ZFP36 ZHX2 ZNF263 ZNF800 ZNFX1 ZSWIM4
